Paper: PMC11937597
Gene lists read by software from the paper's tables and supplementary files (Rummagene). Names were converted to human gene symbols, whatever the organism studied; row order is not kept.

Column: 41467_2025_58032_MOESM6_ESM.xlsx-Sheet1-Name
Genes (68): DNAJB2, KCNJ12, SUN3, SKIL, LTBP3, COL7A1, ZC3H12A, CCDC32, HIC1, FSTL3, PIK3IP1, PLEK2, MDFI, PXDC1, ACOX3, UCN2, IL11, CHST11, SLC46A3, SERPINE1, SEMA7A, NEK10, ABCD1, MATN3, TGFBI, PAX8, LPAR5, BHLHE40, LFNG, NGF, SIX2, JUNB, RASGRP1, COL5A1, NR4A1, COL16A1, GFPT2, NEDD9, FBLN1, SYNPO, HIVEP1, SMAD7, LTBP2, DDB2, PDGFB, ANGPTL4, HCN2, AMIGO2, ARHGEF40, VASN, SMOX, GLIS3, FOSB, TSC22D3, SPHK1, SNAI1, JPH2, COL4A1, STON2, BCAN, EDN1, CGB8, COL27A1, FOXF2, PMEPA1, ADAM19, PDLIM4, COL1A1

Column: 41467_2025_58032_MOESM9_ESM.xlsx-Sup_Fig_4e-Unnamed_3
Genes (5): SLC9A8, CEBPB, UBE2V1, RNF114, PEDS1
